Paper: PMC10776410 (part 1 of 2)
Gene lists read by software from the paper's tables and supplementary files (Rummagene). Names were converted to human gene symbols, whatever the organism studied; row order is not kept.

Column: 41375_2023_2074_MOESM3_ESM.xlsx-DEG_NK-Unnamed_6
Caption: Supplementary Data 2
Genes (1258): A1BG, ABI3, ACAP1, ACSL3, ACTB, ACTG1, ACTR3, ADAM17, ADAM8, ADD3, ADGRE5, ADGRG1, ADIPOR1, ADRB2, ADRM1, AFTPH, AGFG1, AGK, AGPAT5, AGTRAP, AHNAK, AHR, AIF1, AKAP13, AKIRIN1, AKR1C3, ALOX5AP, AMD1, ANAPC16, ANKRD12, ANKRD9, ANXA1, ANXA2, ANXA2R, ANXA4, ANXA5, ANXA6, AOAH, AP1M1, AP1S2, APBB1IP, APLP2, APMAP, APOBEC3C, APOBEC3G, APOBR, AREG, ARF1, ARHGAP25, ARHGAP45, ARHGAP9, ARHGDIA, ARHGDIB, ARHGEF1, ARHGEF7, ARID1A, ARID4B, ARID5A, ARIH2, ARLN, ARPC1B, ARPC3, ARPC5, ARPC5L, ASB8, ATG14, ATG3, ATM, ATP13A3, ATP1B1, ATP2B4, ATP5F1A, ATP5F1B, ATP5F1C, ATP5F1D, ATP5F1E, ATP5IF1, ATP5MC1, ATP5MC2, ATP5MC3, ATP5ME, ATP5MF, ATP5MG, ATP5MJ, ATP5MK, ATP5PB, ATP5PD, ATP5PF, ATP6V0C, ATP6V0E1, ATP6V1G1, ATP8B4, AUTS2, B2M, B3GNT7, B9D2, BACH1, BACH2, BANF1, BBC3, BCAS2, BCCIP, BCL2A1, BCL2L1, BCL3, BCL7B, BCLAF1, BEX2, BEX4, BIN1, BIN2, BMAL1, BNIP3L, BRD1, BSG, BST2, BTF3, BTG1, BTN3A2, BUD23, BUD31, BZW1, C1D, C1orf162, C6orf62, C9orf78, CACUL1, CALR, CAMK4, CAMLG, CAP1, CAPG, CAPN1, CAPN12, CAPN2, CAPZB, CARD16, CCDC107, CCDC12, CCDC88A, CCDC88B, CCDC93, CCL3, CCL4, CCL4L2, CCL5, CCND3, CCNL1, CCT2, CD14, CD160, CD2, CD244, CD27, CD300A, CD36, CD38, CD3D, CD3E, CD3G, CD4, CD44, CD52, CD53, CD55, CD68, CD69, CD7, CD74, CD83, CD8A, CD8B, CD99, CDC123, CDC14A, CDC25B, CDC40, CDC42EP3, CDK16, CDK17, CDK2AP2, CDKN1A, CDKN2A, CDKN2AIP, CDKN2D, CEBPB, CEBPD, CEBPZ, CELF1, CEMIP2, CENPC, CENPV, CENPX, CFD, CFL1, CFP, CHCHD10, CHD1, CHD3, CHD4, CHKA, CHST12, CHST2, CIAO2B, CIMAP1B, CIRBP, CIRSR, CISD3, CITED2, CKLF, CLDND1, CLEC2D, CLEC7A, CLIC1, CLIC3, CLK1, CMC1, CNN2, CNOT2, COG3, COL6A2, COMMD6, COPA, COPS3, COPS8, COPS9, COPZ1, CORO1A, COTL1, COXFA4, CPEB4, CPNE1, CPVL, CREM, CRIP1, CRTAM, CRY1, CSF3R, CSK, CSNK1D, CSRNP1, CST3, CST7, CSTA, CSTB, CTDSP1, CTPS1, CTSB, CTSC, CTSD, CTSH, CTSS, CTSZ, CWC25, CX3CR1, CXCL8, CXCR3, CXCR4, CXXC5, CYB561, CYB5B, CYBA, CYBB, CYCS, CYP51A1, CYRIB, DAD1, DAZAP2, DBF4, DBNL, DCP1A, DDIT4, DDX17, DDX21, DDX39A, DDX3X, DDX5, DDX6, DEF6, DENND2D, DERL1, DERL2, DGUOK, DHRS3, DHRS7, DIP2A, DIPK2A, DNAJA1, DNAJB6, DNAJC2, DNAJC3, DNTTIP2, DOCK2, DPYD, DSTN, DUSP1, DUSP11, DUSP12, DUSP2, DUSP4, DUSP6, DYNLL1, DYNLT1, ECH1, EEF1A1, EEF1B2, EEF1G, EEF2, EHBP1L1, EIF1, EIF1B, EIF3B, EIF3E, EIF3G, EIF3K, EIF3L, EIF4A3, EIF4G2, EIF4H, EIF5, EIF5A, ELF1, ELL, ELL2, ELOA, ELOB, ELOC, EMB, EML4, EMP3, ENO1, EPC1, ERBIN, ERCC3, ERGIC1, ERH, ESYT1, ETF1, ETV6, EVL, F2R, FAAP20, FAM169A, FAM177A1, FAM53B, FBL, FBXO7, FBXW5, FCER1G, FCGR3A, FCGRT, FCMR, FCN1, FCRL3, FCRL6, FDX1, FERMT3, FGFBP2, FGL2, FGR, FHIP2A, FHL3, FKBP11, FLI1, FLNA, FLNB, FLOT1, FLT3LG, FOS, FOSB, FOSL2, FTH1, FUS, FXYD5, FXYD7, FYB1, FYN, FYRD1, G0S2, G6PD, GAB1, GABARAPL1, GABARAPL2, GAPDH, GATA3, GCH1, GCHFR, GDI2, GET4, GGNBP2, GID8, GIMAP4, GIMAP7, GLIPR1, GLIPR2, GLRX, GMFG, GNA13, GNAQ, GNAS, GNPTAB, GORASP2, GPCPD1, GPR183, GPS1, GPSM3, GRAMD1A, GRN, GSAP, GSN, GSTP1, GTF2B, GTF3C1, GTPBP4, GUK1, GZMA, GZMB, GZMH, GZMK, H2AX, H2AZ2, H3-3B, HACD4, HAPLN3, HAUS2, HAUS3, HCLS1, HCST, HDDC2, HERPUD1, HIF1A, HINT1, HLA-B, HLA-C, HLA-DMA, HLA-DMB, HLA-DPA1, HLA-DPB1, HLA-DQA1, HLA-DQB1, HLA-DRA, HLA-DRB1, HLA-DRB5, HLA-E, HLA-F, HMGB1, HMGB2, HMOX2, HNRNPA0, HNRNPA1, HNRNPA2B1, HNRNPH1, HNRNPH3, HOPX, HOXA10, HSPA5, HSPA8, HSPA9, HSPE1, HVCN1, ICAM1, ICAM2, ICAM3, IDI1, IER2, IFI16, IFI30, IFI35, IFIT2, IFIT3, IFITM2, IFITM3, IFNG, IFNGR1, IFNGR2, IFRD1, IGFBP4, IGFBP7, IL10RA, IL12RB2, IL18R1, IL18RAP, IL2RB, IL2RG, IL32, IL6ST, IL7R, ILF2, ING3, INPP4B, IPMK, IQSEC1, IRF1, IRF2, IRF2BP2, IRF8, IRS2, ISCA1, ISCU, ISG15, ITGA4, ITGB2, ITGB7, JAK3, JAKMIP1, JARID2, JMJD1C, JMJD6, JPT1, JUN, JUNB, JUND, KANSL2, KAT2B, KCNAB2, KDM6B, KIR2DL1, KIR2DL4, KIR3DL2, KLF10, KLF2, KLF3, KLF4, KLF6, KLHDC2, KLRB1, KLRC1, KLRC2, KLRC3, KLRD1, KLRF1, KLRG1, KMT2C, KMT2E, KPNA2, KRAS, KRR1, KRT86, LAG3, LAIR1, LAIR2, LAMP1, LAMTOR5, LAPTM4A, LAPTM5, LAT, LAT2, LBH, LCK, LCP1, LCP2, LDB2, LDHA, LDHB, LDLRAP1, LEF1, LEPROTL1, LGALS1, LGALS2, LGALS3, LGALS9, LILRB2, LIMD2, LIME1, LIMS1, LITAF, LMAN2, LMNB1, LPCAT1, LPXN, LRP10, LRRFIP1, LSM8, LSP1, LST1, LTA4H, LTB, LYN, LYZ, M6PR, MACF1, MAFB, MAFF, MAGOH, MAML2, MANF, MAP1LC3B, MAP1LC3B2, MAP2K3, MAP2K7, MAP3K1, MAP3K8, MAPRE1, MAT2B, MATK, MBP, MCRIP1, MCUB, MEA1, MED10, MEF2C, METRNL, METTL26, MGAT1, MGAT4A, MICOS10, MIF, MKRN1, MMP24OS, MNDA, MORF4L1, MPEG1, MPG, MRPL10, MRPL14, MRPL22, MRPS22, MRPS6, MS4A6A, MSN, MT-ATP6, MT-ATP8, MT-CO1, MT-CO2, MT-CO3, MT-CYB, MT-ND1, MT-ND2, MT-ND3, MT-ND4, MT-ND4L, MT-ND5, MT-ND6, MT1E, MT2A, MTFP1, MTPN, MVD, MVP, MYC, MYDGF, MYL12A, MYL12B, MYL6, MYO1F, MYO1G, MYO6, MYOM2, N4BP2L2, N4BP3, NAA38, NABP1, NACA, NAMPT, NAP1L1, NAXE, NBDY, NBEAL1, NBPF19, NCAM1, NCBP2AS2, NCBP3, NCF1, NCF2, NCKAP1L, NCR3, NDUFA11, NDUFA5, NDUFAF3, NDUFAF8, NDUFS8, NEDD8, NELFCD, NELL2, NFATC2, NFKB1, NFKBIZ, NGDN, NHERF1, NIBAN1, NINJ1, NKG7, NKTR, NLRC5, NME2, NOL7, NOP53, NPIPB5, NR1H2, NR4A2, NR4A3, NRBP1, NRDC, NSD3, NSMCE1, NSMCE3, NUCLEOLIN, NUDT21, NUP54, NUP58, OASL, OAT, OAZ1, OCIAD2, ODC1, OGA, ORAI2, OSER1, OSTF1, OTULINL, P2RY8, PABPC1, PABPC4, PAIP2, PARP10, PAXX, PBX4, PCBP1, PCBP2, PCGF5, PDCD4, PDCL3, PDE3B, PDE4B, PDE4D, PDE6G, PDIA4, PDLIM1, PDZD8, PEBP1, PELI1, PER1, PERP, PET100, PFN1, PGAM1, PGRMC2, PHB1, PHB2, PHF1, PHF5A, PIK3R1, PIM1, PIM3, PITHD1, PLAAT4, PLAC8, PLAUR, PLEC, PLEK, PLEKHG3, PLK3, PLP2, PLXDC2, PMAIP1, PNPLA8, POFUT2, POLB, POLR2E, POLR3GL, POMP, POU2F2, PPA1, PPDPF, PPIA, PPM1K, PPP1CA, PPP1CB, PPP1CC, PPP1R10, PPP1R15A, PPP1R16B, PPP1R18, PPP2CA, PPP2R1A, PPP3CC, PPP4R3A, PPP4R3B, PRDX2, PRDX5, PRELID3B, PRF1, PRKCH, PRKX, PRMT1, PRNP, PRP4K, PRPF40A, PRR13, PRR5L, PRRC2C, PRSS23, PRXL2C, PSMB10, PSMB9, PSMD6, PSME1, PSME2, PSMG2, PTGDR, PTGER2, PTMA, PTMS, PTP4A1, PTPN2, PTPN4, PTPN6, PTPRC, PTPRCAP, PTPRE, PTS, PYCARD, PYHIN1, PYROXD2, PYURF, QKI, RAB11B, RAB11FIP5, RAB1A, RAB1B, RAB27A, RAB29, RAB2A, RAB31, RAB37, RAB5IF, RAB7A, RAB8B, RABGEF1, RABGGTB, RAC2, RACK1, RAE1, RALGAPA1, RAMAC, RAN, RANBP2, RAP1B, RAPGEF1, RARA, RASAL3, RASGRP2, RASSF1, RASSF4, RB1CC1, RBM22, RBM3, RBM34, RBM38, RBM39, RBM8A, RBX1, RCAN3, RCE1, RCOR1, RCSD1, REL, RELB, RELT, RER1, REX1BD, RGS10, RGS19, RGS2, RHEB, RHOA, RHOB, RHOC, RICTOR, RIOK1, RIPOR2, RLF, RNASEH2C, RNF125, RNF130, RNF138, RNF145, RNF166, RNF167, RNF187, RNF213, RNMT, RNPS1, RO60, RORA, RP9, RPA2, RPL10, RPL10A, RPL11, RPL12, RPL13, RPL13A, RPL15, RPL17, RPL18, RPL18A, RPL19, RPL21, RPL22, RPL23, RPL23A, RPL24, RPL26, RPL27, RPL27A, RPL28, RPL29, RPL3, RPL30, RPL31, RPL32, RPL34, RPL35, RPL35A, RPL36, RPL36A, RPL37, RPL37A, RPL38, RPL39, RPL4, RPL41, RPL5, RPL6, RPL7, RPL7A, RPL8, RPL9, RPLP0, RPLP1, RPLP2, RPN1, RPS10, RPS11, RPS12, RPS13, RPS14, RPS15, RPS15A, RPS16, RPS17, RPS18, RPS19, RPS2, RPS20, RPS21, RPS23, RPS24, RPS25, RPS26, RPS27, RPS27A, RPS28, RPS29, RPS3, RPS3A, RPS4X, RPS4Y1, RPS5, RPS6, RPS6KA1, RPS7, RPS8, RPS9, RPSA, RPUSD3, RRP12, RSL1D1, RSL24D1, RSRC2, RTF2, RTRAF, RUNX2, RUNX3, RWDD1, S100A10, S100A11, S100A12, S100A6, S100A8, S100A9, S100B, S1PR1, SAMD3, SAMHD1, SAP18, SAP30BP, SAR1A, SARAF, SAT1, SATB1, SBDS, SCP2, SEC11A, SEC61B, SELENOF, SELENOH, SELENOK, SELENOS, SELENOT, SELENOW, SELL, SELPLG, SEM1, SERF2, SERPINA1, SERPINB9, SERTAD1, SF3B5, SF3B6, SFPQ, SGK1, SH2B3, SH2D1A, SH2D1B, SH2D2A, SH3BGRL, SH3BGRL3, SH3BP2, SH3BP5, SHISA5, SIGIRR, SIGLEC7, SIVA1, SKAP1, SKI, SLA2, SLAMF6, SLAMF7, SLBP, SLC11A1, SLC15A4, SLC25A3, SLC25A33, SLC25A36, SLC25A37, SLC2A3, SLC37A3, SLC38A1, SLC3A2, SLC44A1, SLC44A2, SLC5A6, SLC71A1, SLC7A5, SLFN5, SMARCA5, SMCHD1, SMDT1, SMG1, SMIM10L1, SMIM26, SMS, SNAPC2, SNRPA1, SNRPB, SNRPB2, SNU13, SNX17, SNX9, SOCS1, SOX4, SP3, SPAG9, SPI1, SPN, SPOCK2, SPON2, SPTBN1, SPTSSB, SRA1, SRGN, SRP19, SRPRA, SRRM1, SRSF2, SRSF3, SRSF5, SRSF7, SSBP2, SSH2, ST3GAL4, STAM, STARD10, STAT6, STAU1, STING1, STK10, STK17A, STK26, STK38, STMP1, STOM, STRAP, SUB1, SUMO1, SUN2, SUPV3L1, SURF4, SYAP1, SYPL1, SYTL1, SYTL3, TAGLN2, TALDO1, TAMALIN, TANK, TAOK1, TAP1, TAPBPL, TAX1BP1, TBC1D10C, TC2N, TCF7, TCIRG1, TENT2, TENT4B, TENT5A, TENT5C, TEX264, TFDP1, TFIP11, TGFB1, TIFA, TIGIT, TIMM17A, TIMM23, TIMM23B, TLE1, TLE3, TMA7, TMBIM6, TMC6, TMC8, TMED2, TMEM107, TMEM109, TMEM123, TMEM14B, TMEM183A, TMEM230, TMEM70, TMEM9B, TMSB10, TMSB4X, TNF, TNFAIP2, TNFAIP3, TNFAIP8, TNFRSF11A, TNFRSF18, TNFRSF1B, TNFRSF9, TNFSF10, TNFSF13B, TOMM20, TOMM7, TOP1, TPI1, TPST2, TPT1, TRAF3IP3, TRAF4, TRAM1, TRAPPC1, TRAPPC10, TRAPPC6A, TRIM38, TRIR, TRPV2, TSC22D3, TSG101, TSPAN14, TSPAN4, TSPYL2, TTC38, TUBA1A, TUBA1B, TUBA4A, TUBB4B, TUT4, TUT7, TXK, TXN, TXNDC11, TXNIP, TYMP, TYROBP, UAP1, UBA52, UBE2B, UBE2D3, UBE2E3, UBE2F, UBE2G1, UBE2J1, UBE2L6, UBQLN1, UBXN11, UCP2, UFD1, UPP1, USP12, USP16, USP36, USP38, VAMP2, VAMP8, VAPA, VASP, VCAN, VDAC2, VIM, VIPR2, VPS13C, VPS26A, VPS37B, VSIR, WAPL, WAS, WASHC1, WBP11, WDFY2, WDR1, WDR45B, WDR74, WHAMM, WNK1, WTAP, XCL1, XCL2, XPO4, XRCC5, YBX1, YBX3, YES1, YME1L1, YPEL5, YTHDF2, YWHAQ, ZAP70, ZBP1, ZBTB1, ZBTB10, ZBTB38, ZC3H15, ZC3HAV1, ZDHHC7, ZEB2, ZFAND2A, ZFP36, ZFP36L1, ZFP36L2, ZNF331, ZNF385A, ZYX, ZZEF1

Column: 41375_2023_2074_MOESM3_ESM.xlsx-DEG_LSCs-Unnamed_6
Caption: Supplementary Data 2
Genes (533): ABRACL, ACAP1, ACSM3, ACTG1, AFDN, AHNAK, AHSP, AIF1, AKAP13, ALAD, ALDH1A1, ALYREF, ANAPC11, ANGPT1, ANK1, ANKRD28, ANXA1, ANXA2, ANXA6, APOC1, APOE, AREG, ARHGDIA, ARHGDIB, ARL6IP1, ARMH1, ARPC2, ASPM, ATAD2, ATP1B3, ATP5IF1, ATP5MC1, ATP5MC3, ATP5ME, ATP5MF, ATP6V0B, ATP8B4, AVP, AZU1, B2M, BAALC, BCL11A, BEX1, BEX2, BIN1, BIN2, BIRC5, BLVRA, BLVRB, BST2, BTG2, C1QBP, C1QTNF4, CA1, CALCOCO2, CALM2, CALR, CAPG, CARD19, CASP3, CAST, CAT, CCDC112, CCNB1, CCNB2, CCT5, CCT6A, CD34, CD37, CD44, CD48, CD52, CD63, CD69, CD7, CD74, CD81, CD99, CDC42BPA, CDH1, CDKN1C, CEBPA, CELF2, CENPF, CENPM, CENPU, CENPW, CFH, CHCHD2, CIRBP, CKLF, CKS1B, CKS2, CLEC11A, CLEC2B, CLSPN, CMBL, CNRIP1, CNST, CORO1A, COTL1, COX7B, COX8A, CPA3, CPVL, CRHBP, CRIP1, CSF3R, CST3, CTNNBL1, CTSG, CTSL, CYBA, CYCS, CYLD, CYTL1, DAD1, DBI, DCTPP1, DDAH2, DDIT4, DEK, DENND10, DHFR, DNAJC9, DNMT1, DNPH1, DUT, EGFL7, EIF3A, EIF4A2, EIF4EBP1, EIF5A, ELMO1, EMP3, ENO1, EPCAM, EPSTI1, EREG, ERH, EVA1B, EVI2B, FABP5, FAM178B, FBXO7, FCER1A, FCGRT, FECH, FEN1, FHL1, FHL2, FKBP11, FNBP1, FOS, FTH1, FUS, FXN, GAL, GAPDH, GAS2, GATA1, GATA2, GBGT1, GBP4, GGCT, GINS2, GLIPR1, GMNN, GNG11, GOLGA8A, GOLGA8B, GSN, GSTK1, GSTM3, GSTP1, GUCY1A1, GYPB, GYPC, H1-0, H1-10, H1-2, H1-3, H1-5, H2AC12, H2AC14, H2AC16, H2AC20, H2AC25, H2AZ1, H3-3B, H3C2, H3C8, H4C3, HBA1, HBB, HBD, HBQ1, HCST, HDAC7, HDC, HEBP1, HELLS, HEMGN, HES6, HIF1A, HLA-A, HLA-B, HLA-DMA, HLA-DMB, HLA-DPA1, HLA-DPB1, HLA-DQA1, HLA-DQB1, HLA-DRA, HLA-DRB1, HLA-DRB5, HLA-E, HLTF, HMBS, HMGB1, HMGB2, HMGN2, HMMR, HNRNPA2B1, HNRNPA3, HNRNPAB, HNRNPD, HOPX, HPGDS, HSBP1, HSP90AA1, HSP90B1, HSPA5, HSPD1, HSPE1, ICAM3, ID2, IDH2, IDS, IER2, IFI16, IFI6, IFITM2, IFITM3, IGFBP2, IGLL1, IL18, IRF1, ITGA2B, ITGB1, ITM2B, ITM2C, JPT1, JUN, JUNB, JUND, JUP, KCNH2, KIF20B, KLF1, KLF10, KLF2, KLF6, LAPTM4B, LAT2, LCA5, LDHA, LEPROT, LGALS1, LIMS1, LMNB1, LMO2, LRPAP1, LRRC59, LRRFIP1, LSM4, LSP1, LST1, LTB, LUC7L3, LXN, LYAR, MACROH2A1, MAD2L1, MAP2K2, MAP3K8, MAP7, MAX, MBOAT7, MCM3, MCM4, MCM6, MCM7, MDK, METTL26, MGST1, MGST3, MIF, MIMS2, MKI67, MLEC, MLLT3, MMRN1, MPC2, MPG, MPO, MPST, MRPS26, MSI2, MSRB3, MT-CO3, MT2A, MTURN, MYADM, MYB, MYBL2, MYC, MYDGF, MZB1, NAA38, NAP1L1, NARF, NASP, NDFIP1, NDUFA12, NDUFB2, NDUFB3, NDUFS6, NECAB1, NET1, NFIA, NFKBIA, NFKBIZ, NME1, NPC2, NPDC1, NPR3, NPW, NRGN, NRIP1, NT5DC2, NUCB2, NUCKS1, NUCLEOLIN, NUDT1, NUSAP1, ODC1, P4HB, PA2G4, PARK7, PARP1, PBXIP1, PCLAF, PCNA, PDCD4, PDCD5, PDIA3, PDIA6, PDLIM1, PDLIM2, PDZD8, PGAM1, PGK1, PHF6, PHGDH, PIK3R1, PIM3, PKIG, PKM, PLEK, PLEKHO1, PLIN2, PNRC1, POLE3, PPIB, PPM1G, PPP1R14A, PPP1R18, PRDX1, PRDX2, PRDX4, PRELID1, PRKAR2B, PRKDC, PRSS57, PSMA7, PSMB8, PSMB9, PSME2, PTGER4, PTGES3, PTMA, PTMS, PTPRC, PTTG1, PTTG1IP, RAB27B, RAB32, RABAC1, RAMP1, RAN, RANBP1, RAP2B, RBPMS, RCSD1, REXO2, RFLNB, RHAG, RNASE2, RNASEH2C, RNASET2, RNF125, RNH1, RPA3, RPL22L1, RSRP1, RTN4, S100A10, S100A11, S100A4, S100A6, SAT1, SCN9A, SCPEP1, SDF2L1, SEC31A, SEC61G, SELENBP1, SELL, SEM1, SERPINB1, SERPINB6, SH3BGRL3, SIRAL2, SIVA1, SLC25A37, SLC25A5, SLC39A8, SLC40A1, SLC44A1, SLIRP, SMC2, SMIM1, SMIM10, SMIM24, SMIM3, SNRPB, SNRPD1, SNRPE, SNRPF, SNRPG, SOCS2, SOX4, SPCS2, SPCS3, SPI1, SPINK2, SPTBN1, SRGN, SRM, SRP9, SRSF2, SRSF7, SRSF9, SSBP2, STK17B, STMN1, SUPT16H, SYNGR1, SYPL1, TAFA2, TAGLN2, TAOK3, TAPBP, TESC, TFPI, TFR2, TFRC, TGFB1, TIMM10, TK1, TMEM14B, TMEM14C, TMEM156, TMEM258, TMOD1, TMPO, TMSB4X, TOMM40, TOP2A, TP53INP1, TPGS2, TPI1, TPM1, TPM4, TPT1, TPX2, TRIB2, TSC22D1, TSC22D3, TSPAN2, TST, TUBA1A, TUBA1B, TUBA1C, TUBB, TUBB2A, TUBB4B, TXNDC17, TXNIP, TYMS, UBAC1, UBE2C, UBL5, UQCR10, UQCRQ, UROD, USP1, VAMP2, VAMP5, VAMP8, VDAC1, VIM, XBP1, YBX1, YPEL5, ZBTB20, ZEB2, ZFP36, ZFP36L1, ZFP36L2, ZWINT, ZYX

Column: 41375_2023_2074_MOESM3_ESM.xlsx-DEG_PR1-Unnamed_5
Caption: Supplementary Data 2
Genes (184): ADGRG1, AIF1, ALOX5AP, APMAP, AQP3, AREG, ARHGAP9, ARID5B, ARL4C, ARPC2, ARPC5L, ATF7IP2, B2M, BNIP1, BTG1, C12orf75, C1orf21, CCL3, CCL3L1, CCL4, CCL4L2, CCL5, CCR6, CD69, CD8A, CD8B, CEBPB, CEBPD, CEP78, CERK, CES1, CMC1, COL6A2, CRTAM, CST3, CST7, CXCR4, CYBA, DDIT4, DDX21, DPP4, DUSP1, DUSP10, DUSP2, EEF2, EFHD2, EIF4A1, EML4, ENC1, FCGR3A, FCRL3, FCRL6, FGFBP2, FGR, FOS, FOSB, G3BP2, GADD45B, GATA3, GNLY, GPR137B, GPR174, GPR65, GZMB, GZMH, GZMK, GZMM, H1-10, H3-3A, H3-3B, H4C3, HAUS3, HLA-B, HLA-C, HLA-DPA1, HLA-DPB1, HLA-DQA2, HLA-DRB1, HLA-DRB5, HSP90AB1, ICAM3, ID2, IFNG, IL7R, IRS2, ITGAM, ITGB2, JAML, JAZF1, JPT1, KIR3DL1, KLRB1, KLRC3, KLRD1, KLRF1, LAPTM5, LGALS1, LILRB1, LMNA, LTB, LTK, MT-ATP6, MT-ATP8, MT-CO1, MT-ND3, MT-ND6, MYC, MYL12B, NCR3, NFKBIA, NINJ1, NKG7, NME2, NR1D1, NR4A2, OASL, PABPC1, PFN1, PPDPF, PPP3CC, PRSS23, PTRHD1, RAB37, RAB5IF, RAC1, RIC3, RORA, RPL17, RPL18A, RPL26, RPL29, RPL36, RPL36A, RPL36AL, RPL39, RPL8, RPLP0, RPLP1, RPS10, RPS13, RPS18, RPS21, RPS26, RPS29, S100A4, S100A8, S100B, S1PR5, SATB1, SDCBP, SELL, SERP1, SFPQ, SH3BGRL3, SLA2, SLC2A3, SLC37A3, SLC4A10, SPOCK2, SPON2, SRRT, SRSF5, SYTL2, TIGIT, TLE1, TMIGD2, TMSB10, TMSB4X, TNFAIP3, TNFRSF25, TOB1, TOX, TPST2, TRIM26, TTC38, TUBA4A, XBP1, XCL2, YBX3, ZBP1, ZBTB16, ZEB2, ZFP36L1, ZFP36L2

Column: 41375_2023_2074_MOESM3_ESM.xlsx-DEG_NK_co-culture-Supplementary_Table_2_DEGs_between_expanded_and_non-expanded_NK_cells_with_and_without_K562_and_LAMA84_cells_Figure_4
Caption: Supplementary Data 2
Genes (697): ABCF2, ACAA2, ACADVL, ACAP1, ACOT7, ACTB, ADAP1, ADCY3, ADISSP, AFAP1L2, AGFG1, AGMAT, AHI1, AHNAK, AHSA1, AIMP1, AIMP2, ALAS1, ANAPC11, ANKRD39, APEX1, APRT, ARHGEF2, ARL3, ATAD2, ATAD5, ATIC, ATP1B3, ATP5F1A, ATP5MC1, B2M, BATF3, BAZ1A, BAZ1B, BCCIP, BCL2A1, BCL2L1, BCL2L11, BCL7C, BDH1, BHLHE40, BIRC3, BLM, BMAL2, BMS1, BOLA2B, BOLA3, BRCA1, BTG1, BTG3, BUD23, BZW1, BZW2, C1QBP, CACYBP, CALR, CAPG, CAPN12, CBX6, CCDC124, CCDC167, CCDC28B, CCDC6, CCDC85B, CCL1, CCL5, CCND2, CCNE1, CCR7, CCT2, CCT3, CCT4, CCT5, CCT6A, CCT7, CD247, CD320, CD37, CD38, CD52, CD63, CD7, CD82, CD83, CDC123, CDC37, CDC6, CDCA7L, CDK2AP1, CDK4, CDK6, CENPU, CENPV, CENPX, CGAS, CHAC2, CHCHD10, CHCHD2, CHEK1, CHORDC1, CIP2A, CISH, CLEC2B, CLIC3, CLPP, CLSPN, CMSS1, CMTM6, CNBP, CNOT9, CNPY2, COA4, COX17, CPNE8, CREM, CRTAM, CSF1, CSF2, CST7, CTPS1, CTSD, CYB5A, CYCS, CYP1B1, DARS1, DCTPP1, DDX21, DDX39A, DDX52, DDX56, DERL3, DESI1, DFFA, DHRS3, DHX15, DHX9, DKC1, DNAJA1, DNAJB11, DNAJC2, DNAJC7, DNMT1, DNTTIP2, DOT1L, DPF3, DPM2, DPP4, DPP7, DTHD1, DTYMK, DUSP2, DUSP4, DUSP5, DUSP6, DUT, DYNLL2, EBI3, EBP, EEF1B2, EEF2K, EGR2, EIF1AX, EIF2A, EIF2S1, EIF2S2, EIF3A, EIF3J, EIF4A1, EIF4G1, EIF5A, EIF5B, EIF6, ELAVL1, EMG1, ENO1, ENOSF1, ENTPD1, EOLA2, EPRS1, ERCC1, EVI2B, EVL, EXOSC8, EXOSC9, FABP5, FAH, FAM174C, FAM193A, FAM216A, FANCI, FARSB, FBL, FCER1G, FEN1, FKBP4, FRG1, FUBP1, FUOM, G3BP1, GADD45B, GADD45GIP1, GGCT, GIMAP7, GINS2, GLS, GMNN, GNA15, GNL2, GNL3, GNLY, GOLM1, GPATCH4, GPN3, GPR171, GRPEL1, GSPT1, GTF2H3, GTF3A, GTF3C6, GTPBP4, GZMA, GZMB, GZMK, H3-3A, HAPLN3, HBG1, HBG2, HBZ, HCST, HDDC3, HDGF, HDGFL3, HELLS, HIKESHI, HIRIP3, HLA-A, HLA-B, HLA-C, HLA-E, HNRNPAB, HNRNPC, HNRNPD, HNRNPDL, HNRNPM, HNRNPU, HOPX, HSD17B10, HSP90AA1, HSP90AB1, HSPA4, HSPA5, HSPA8, HSPA9, HSPD1, HSPE1, HSPH1, HUWE1, IARS1, IDH3A, IER3, IFNG, IFRD2, IFT27, IKZF4, IL13, IL2RA, ILF3, IMP4, IMPDH2, INO80E, INPP5F, IPO4, IPO5, IPO7, IRF4, ISCU, ISG20L2, ITGA2, ITM2B, KIF3A, KLRB1, KLRC3, KLRK1, KPNB1, KRR1, LAG3, LAIR2, LAPTM5, LARP4, LARS1, LDHA, LDHB, LGALS1, LIMA1, LIMD2, LMAN1, LRRC59, LSM4, LSM6, LSM7, LST1, LTA, LTB, LYRM7, LZTFL1, M6PR, MACROH2A1, MAD2L1, MAGOHB, MAK16, MANF, MAPKAPK3, MAT2A, MBD2, MCM10, MCM2, MCM3, MCM4, MCM5, MCM6, MCM7, MCOLN2, ME2, MELK, MESD, METTL1, MFNG, MICOS13, MIF, MIIP, MLEC, MPDU1, MPHOSPH10, MRPL1, MRPL11, MRPL12, MRPL20, MRPL24, MRPL3, MRPL37, MRPL38, MRPL4, MRPL41, MRPL51, MRPL52, MRPL57, MRPS12, MRPS15, MRPS26, MRPS34, MRPS6, MRTO4, MT-CO1, MT-CYB, MT-ND1, MT-ND2, MT-ND4, MT-ND5, MT-ND6, MT1E, MTFP1, MTHFD1, MTHFD2, MXD4, MYC, MYDGF, MYO19, MYO1G, NAA20, NABP2, NAMPT, NAP1L1, NARS1, NASP, NDUFA6, NDUFAB1, NDUFAF8, NDUFB3, NDUFV2, NEK6, NFKB1, NFKB2, NHP2, NIBAN1, NIFK, NINJ1, NIT2, NKG7, NME1, NME2, NOB1, NOC3L, NOL6, NOLC1, NONO, NOP14, NOP16, NOP2, NOP56, NOP58, NOPCHAP1, NPM1, NPM3, NPW, NR2C2AP, NSMCE1, NTRK2, NUCLEOLIN, NUDC, NUDT1, NUP58, NUTF2, NXT1, ODC1, OPA3, ORC6, P2RX5, PA2G4, PABPC4, PAICS, PARK7, PBRM1, PCGF6, PCNA, PDAP1, PDCD11, PDCD4, PDCD5, PDSS1, PELP1, PFDN2, PGAM1, PGP, PHB1, PHB2, PHLDA1, PIDD1, PIM3, PINX1, PIP5K1C, PKM, PLAAT4, PNRC1, POLD2, POLR1G, POLR2A, POLR2E, POLR2I, POLR2K, POLR3B, POP1, POP7, PPA1, PPAT, PPM1G, PPP1R14B, PPRC1, PRKDC, PRMT1, PRMT3, PRPF31, PRPSAP2, PRRC2C, PSMA1, PSMA3, PSMA6, PSMB6, PSMB8, PSMC3, PSMC5, PSMD1, PSMD12, PSME2, PSME3, PTGES3, PTGIR, PTMA, PTPN7, PTPRC, PUM3, PYCARD, PYCR1, QTRT1, RABAC1, RAD23A, RAD51C, RAMP1, RAN, RANBP1, RANGAP1, RARS1, RBBP4, RBM10, RBM14, RBM15B, RBM17, RBM8A, RBPJ, RCBTB2, RCC1, RCC2, RDX, RFC2, RFC3, RFT1, RGS16, RIOX2, RNASEH2C, RNF19B, RPA1, RPA3, RPL10, RPL10A, RPL17, RPL18A, RPL22L1, RPL24, RPL27, RPL28, RPL35, RPL36A, RPL37A, RPL4, RPL5, RPL6, RPL7, RPLP0, RPS15A, RPS17, RPS18, RPS19, RPS2, RPS26, RPS27, RPS6, RPUSD1, RRM1, RRM2, RRP7A, RRS1, RSL1D1, RUVBL1, S100A10, S100A11, S100A4, SAE1, SAMD1, SAMSN1, SBDS, SDAD1, SDC4, SDF4, SEC14L1, SEC61B, SELPLG, SEMA4A, SERBP1, SERPINB9, SET, SF3A3, SFPQ, SFXN1, SH2D2A, SH3BGRL3, SHMT2, SIGMAR1, SIPA1L1, SIVA1, SLC1A5, SLC39A3, SLC3A2, SLC75A1, SLFN5, SLIRP, SMC1A, SMC2, SMS, SNAPC1, SNRPA1, SNRPB, SNRPD1, SNRPD3, SNRPE, SNU13, SOD1, SPAG5, SRGAP3, SRM, SRP68, SRPRB, SRRM1, SRRT, SRSF1, SRSF10, SRSF2, SRSF3, SRSF7, SSRP1, STAMBPL1, STARD4, STIP1, STK17A, STOML2, SUPT16H, SYNCRIP, SYNGR2, SYNRG, TAF1D, TBL3, TC2N, TCERG1, TCOF1, TCTN3, TDG, TELO2, TFDP1, TFRC, THOC6, TIMM10, TIMM13, TIMM17A, TIMM50, TIMM8A, TIMM8B, TIPIN, TMA16, TMEM106C, TMPO, TMSB10, TMSB4X, TNFRSF18, TNFRSF1B, TNFRSF4, TNFRSF9, TNFSF10, TNFSF4, TNIP2, TNIP3, TOE1, TOMM22, TOMM40, TOMM5, TOMM70, TPI1, TPT1, TRAF1, TRAF4, TRAPPC4, TRMT6, TRMU, TSR1, TSR3, TTF2, TUBB4B, TUBG1, TXLNA, TYMS, TYROBP, U2SURP, UCHL5, UPP1, UQCC2, UQCC6, UQCRC2, UQCRQ, USP5, UTP11, UTP14A, UTP15, VASP, VCP, VDAC1, VDR, VIM, VRK1, WARS1, WDHD1, WDR18, WDR36, WDR43, WDR46, WDR74, WIPF2, XRCC2, XRCC5, XRCC6, YBX1, YBX3, YPEL3, YWHAE, ZBED2, ZBTB32, ZBTB7A, ZC3H7B, ZNF267, ZNF593, ZNRD2
